Paper: PMC11325619
Gene lists read by software from the paper's tables and supplementary files (Rummagene). Names were converted to human gene symbols, whatever the organism studied; row order is not kept.

Column: 12964_2024_1765_MOESM8_ESM.docx-0-ABCB1
Genes (67): BRD4, AXL, ATR, AKT3, ASXL2, ABCC2, IGH, BRCA2, BARD1, CBLB, ASXL1, BCOR, AURKA, AP3B1, BRIP1, ACTB, AXIN1, ARID1B, ABL2, BCL7A, AR, APC, ATG5, AURKB, CCND1, BCL2, BCL2L2, BIRC5, ARID1A, CALR, ARID5B, BCL2L1, BCL11B, BLM, ATRX, BTLA, ABL1, ANKRD26, BRCA1, ALK, BTG1, ASXL3, AKT1, BUB1B, BMPR1A, BCL10, BAP1, CCND2, ARID2, BTK, CBL, ATM, BCORL1, BTG2, ADH1B, BRAF, BIRC3, BCL2L11, AKT2, AIP, CBFB, ALDH2, BCL6, BCR, CARD11, B2M, ARHGAP26

Column: 12964_2024_1765_MOESM8_ESM.docx-0-CCND3
Genes (63): CDK8, CSF1R, CXCR4, CHD8, CSF3R, DOT1L, CD274, CD22, ECSIT, CTCF, CDK6, DICER1, CYP19A1, CD83, CDK12, CDKN1B, CYLD, DDX41, CHEK1, DHX15, CDK10, DPYD, CIITA, CYP2D6, DTX1, CD79B, IGL, CD28, CHEK2, CD74, CYP2A6, CDKN1C, EBF1, CDKN2C, CEP57, CEBPA, DNMT3B, CUX1, CDKN2A, CCT6B, DUSP2, CTNNB1, CDC73, CKS1B, CD79A, CDA, CDKN2B, CCR4, DDX3X, DDR2, CDK4, DUSP22, CD58, CDH1, CD70, DHFR, DNM2, CREBBP, CMTM6, CCNE1, DNMT3A, CTLA4, DAXX

Column: 12964_2024_1765_MOESM8_ESM.docx-0-ECT2L
Genes (68): ERG, GSTP1, FH, FANCG, EPHA2, FAT1, ERBB3, ERCC1, ETV4, GSTT1, EZH2, FGFR2, ERCC2, FLT1, FYN, GSTM1, FAT4, EPHA3, GNAS, ETV1, EML4, EGR1, ESR1, EWSR1, FLT3, FBXW7, HBB, GATA3, ETV6, ERCC3, ETNK1, FLCN, HDAC1, ERBB2, ETS1, GATA2, ERCC4, FANCA, FGFR1, FAS, ERBB4, EPCAM, FGFR4, IGK, HACE1, ERCC5, FLT4, GNAQ, GNA13, FANCL, EED, GNA11, FBXO11, GADD45B, HBA2, FANCC, FIP1L1, FANCD2, FOXO3, FANCE, FOXO1, FANCF, GRIN2A, FGFR3, GATA1, EGFR, EP300, HBA1

Column: 12964_2024_1765_MOESM8_ESM.docx-0-HDAC2
Genes (68): MAPK1, IDH2, HDAC7, KRAS, MALT1, KDM6A, KIR2DL4, KDM2B, LAMP1, LEF1, MAFB, KIF5B, KLHL6, MAP4K3, KMT2B, MAF, IKZF3, KDM5A, MCL1, KIT, HSD3B1, HNF1A, HNF1B, KMT2C, KLLN, IL7R, INPP4B, IRF4, MAP2K1, KDR, KLF2, IKZF2, KMT2D, KLRK1, MDM4, IKBKE, LYN, KDM5C, MAP3K14, MAP3K1, LMO1, IRF1, MAP2K4, IKZF1, ITPKB, JAK2, KLRC1, JAK1, IRF8, LYST, LMO2, KMT2A, HRAS, JUN, IGF1R, MDM2, HDAC4, ID3, H1-4, IDH1, TRB, MAP2K2, KIR3DL2, HGF, JAK3, JARID2, KLRC2, INPP5D

Column: 12964_2024_1765_MOESM8_ESM.docx-0-MED12
Genes (68): MYD88, NF2, PBRM1, NF1, P2RY8, NTRK3, MSH3, PGR, NSD1, PHOX2B, PDCD1, MEF2B, NKX2-1, PDCD1LG2, MTHFR, PAG1, PDGFRB, PML, PIM1, MLH3, MUTYH, NT5C2, MITF, NFKB1, MTOR, MLH1, NTRK1, NOTCH2, PC, MYCL, NBN, PDK1, PHF6, NRAS, PLCG2, TRA, NOTCH1, PMS1, PIK3CA, PDGFRA, MRE11, NPM1, NUP98, PIK3R1, MGMT, PDE11A, NQO1, NFKBIE, PIK3CD, MFHAS1, NAT1, MSH2, NFKB2, PAX5, MEN1, MYH11, PMS2, MYC, NFKBIA, MGA, PIK3R2, PAK3, MET, NCSTN, MSH6, MYCN, PALB2, MPL

Column: 12964_2024_1765_MOESM8_ESM.docx-0-POLE
Genes (68): RHOA, SOCS1, PTPRK, REL, RAD21, SMAD4, POU2AF1, PRKCB, SLC7A8, TRG, RUNX1, SPEN, RAF1, SETBP1, SH2D1A, PRF1, SLC34A2, PRKAR1A, RUNX1T1, RB1, SF3B1, SGK1, SERP2, PTPN1, RARA, RAB27A, RNF43, RELN, SDHD, PPP2R1A, RICTOR, SDHB, ROS1, POT1, SMC3, SPOP, RET, PTPN6, PTCH1, RPTOR, RAD50, SMAD2, SDC4, PPM1D, SMC1A, RAC3, PTPRO, SOX2, SMAD7, PTEN, SMARCA4, RECQL4, SETD2, SDHA, PTPN2, PRDM1, SMO, RASGEF1A, RRM1, PTPN13, RUNX3, SMARCB1, PTPRD, PTPN11, SBDS, SH2B3, SDHC, RAD51

Column: 12964_2024_1765_MOESM8_ESM.docx-0-SRC
Genes (66): STAT5B, STK11, TP53, UNC13D, VEGFA, STX11, TNFRSF14, XIAP, STIL, TSHR, TYMS, TET2, ZAP70, TERT, TEK, STAT5A, TNFRSF17, TNFRSF19, SYK, TLE4, TNFRSF11A, TBX21, STAT6, STMN1, SRY, XPC, SUZ12, NSD2, STAT3, XRCC1, TMPRSS2, SRSF2, VHL, ZNF2, WT1, ZBTB7A, TOP2A, U2AF1, STT3A, TBL1XR1, TCL1A, TTF1, STAG2, TUBB3, TRAF2, YAP1, TCF3, TSC2, ZRSR2, TRAF5, TAL1, UGT1A1, TNFAIP3, TSC1, TEKT4, XPO1, TRAF3, TOP1, TP73, TP63, TGFBR2, TPMT, TLE1, SRP72, STXBP2, SUFU

Column: 12964_2024_1765_MOESM9_ESM.xlsx-Table_S2A-Table_S2A_The_genesets_of_immune_cell
Genes (26): ADRM1, CSE1L, GNLY, IL2RB, GZMK, GEMIN6, GZMA, NKG7, MPZL1, C1GALT1C1, CD8A, CD69, GPT2, CD3G, LCK, GZMH, CETN3, TIMM13, CD3D, CD37, PTRH2, AHSA1, CD3E, PIK3IP1, ZAP70, CCT6B

Column: 12964_2024_1765_MOESM9_ESM.xlsx-Table_S2A-Unnamed_1
Genes (21): RARA, GM2A, FCER1G, ACTN4, UBA52, GUSB, ADCY9, SIGLEC1, RNF128, NTRK1, TNFRSF11A, NOL11, ADAM12, FGF7, FKBP4, ULBP1, IL1RN, TOX4, F13A1, GLUD1, FCGR3B

Column: 12964_2024_1765_MOESM9_ESM.xlsx-Table_S2A-Unnamed_2
Genes (25): FCRL6, SIK1, CCR5, CMKLR1, LIME1, C3AR1, DAPP1, HLA-DPA1, HLA-DPB1, NFKBIA, CFLAR, HAPLN3, CD55, GZMM, CD160, ARHGAP10, ATP10D, APOL3, ACAP1, SETD7, FLT3LG, IFI16, HLA-DMB, LTK, TRIB2

Column: 12964_2024_1765_MOESM9_ESM.xlsx-Table_S2A-Unnamed_3
Genes (25): KNTC1, TRAT1, EXOC6, ESCO2, SELL, EXO1, KIF11, BRIP1, RTKN2, ETS1, ITK, IARS1, PSAT1, SAMSN1, PRC1, NUF2, CCL4, CCNB1, AIM2, BIRC3, RGS1, DUSP2, CCL5, CCL20, CCR7

Column: 12964_2024_1765_MOESM9_ESM.xlsx-Table_S2A-Unnamed_4
Genes (27): IFITM2, ITGB2, ITGB1, CD63, CYLD, SMAD4, SIRPG, ELMO2, LSP1, PGGHG, KLF5, STX4, GLIPR1, NDUFB9, BZW2, SFXN3, FYN, COL4A1, GSS, ABHD3, BMI1, TRADD, XRCC6, VIM, AQP3, PKM, AHNAK

Column: 12964_2024_1765_MOESM9_ESM.xlsx-Table_S2A-Unnamed_5
Genes (27): UQCRB, SCG2, TIPIN, ZCRB1, USP9Y, NCOA4, REPS1, TFEC, SIGLEC6, PDGFRL, DARS1, EZH2, PTGS1, CASP3, DOCK9, CASQ1, IL34, SIGLEC14, CAVIN2, TAL1, NEFL, WIPF1, GDE1, TPK1, CD300E, EXOSC9, ATM

Column: 12964_2024_1765_MOESM9_ESM.xlsx-Table_S2A-Unnamed_6
Genes (36): CD83, RAET1E, CLEC10A, SYNM, CHST12, B3GAT1, PDCD6, PRDX1, BCL6, MC5R, CEBPA, PDCD1LG2, SIGLEC9, NRP1, CLIC3, DPP4, CLEC4A, LRRC32, CDK5R1, MICA, CSF1R, CD200, NCAM1, IVNS1ABP, ADA2, FGF2, CD84, RAE1, SIGLEC7, GPR18, TYRO3, KIR2DL2, LGMN, CTSS, PDCD1, NCR2

Column: 12964_2024_1765_MOESM9_ESM.xlsx-Table_S2A-Unnamed_7
Genes (30): KRT80, ACP5, KLRF1, MFAP3L, CCL13, MAPK7, FABP5, DBNL, CD33, RPS24, LAMC1, CDK5, FABP1, C1orf54, CCL18, MINPP1, CARD8, IL10RB, BTN3A2, RPS7, AQP9, LCORL, KLHL7, LGALS1, CD209, LMNB1, FADD, RPS9, MPL, CD36

Column: 12964_2024_1765_MOESM9_ESM.xlsx-Table_S2A-Unnamed_8
Genes (76): CD70, ALCAM, ENC1, CD53, IGF2, AHCYL2, CD68, COL23A1, HAVCR1, SLC35B3, GATM, BBS12, CD7, CD6, TRAF3IP2, BST1, CD96, CD151, P2RX5, MMD, CD59, SIT1, FURIN, MOCOS, SIGLEC10, ZEB2, RYR1, CD48, DLEU7, METRNL, HTR2B, ADAM8, STAC, SELE, HUNK, HSD11B1, CALD1, GPR25, GAB3, GFPT2, IRF1, TRAF1, RGS16, DOC2B, SH3KBP1, RCSD1, LTC4S, MAN1B1, COL5A3, IL12A, TNFRSF1A, RETREG1, COL4A4, GREM2, CD47, F12, TBX21, B3GALNT1, CFHR3, SAV1, ICAM3, DUSP14, FCGR2C, TIGIT, SELP, THUMPD2, CHRM3, SKAP1, CD52, EMP1, CLEC7A, DAB1, TLR8, MDH1, ITGB4, FBXO30

Column: 12964_2024_1765_MOESM9_ESM.xlsx-Table_S2A-Unnamed_9
Genes (27): LONRF3, B3GALT2, IL17RA, ADAMTS12, C2CD4A, ABCA1, IFT80, C2CD4B, IL17RE, ABCB1, IL17C, CCR9, CEACAM3, IL17F, DRC2, IL17A, ANKRD22, PTGDR2, ILDR1, TNIP2, SH2D6, IL23A, ANK1, CA2, IL17RC, CD40, CAMTA1

Column: 12964_2024_1765_MOESM9_ESM.xlsx-Table_S2A-Unnamed_10
Genes (29): DNAJC12, GNAI1, EVI5, DUSP6, PHLDA1, LAMP3, LAIR2, TMPRSS3, PDE4B, RBMS3, CDC7, NRP2, GSTA4, IL26, BIRC5, RAB27B, DHFR, RNF125, CDC25C, OSBPL1A, CENPF, ASB2, DLC1, CSRP2, PLA2G4A, GATA3, DAPK1, HELLS, CXCR6

Column: 12964_2024_1765_MOESM9_ESM.xlsx-Table_S2A-Unnamed_11
Genes (20): FOXP3, MRC1, STAB1, PTGIR, PLEK, LIPA, ST8SIA4, CCL3L1, MMP12, MARCO, PRSS23, PELO, LRRC42, MS4A6A, L1CAM, CD72, LRP1, MNDA, ITGA4, CLEC5A

Column: 12964_2024_1765_MOESM9_ESM.xlsx-Table_S2A-Unnamed_12
Genes (23): CLEC17A, CCL21, CD180, PNOC, BACH2, HLA-DOB, ADAM28, CD38, BLK, AKNA, MICAL3, CLEC9A, SPIB, CD19, TCL1A, GNG7, TNFRSF17, ARHGAP25, CD79B, MS4A1, CR2, FCRL2, CD27

Column: 12964_2024_1765_MOESM9_ESM.xlsx-Table_S2A-Unnamed_13
Genes (18): HVCN1, FCRL1, STAP1, RUBCN, SP100, TXNIP, ZCCHC2, CD22, NIBAN3, CYBB, FCRL5, FCRL3, HDAC9, TAGAP, FCRLA, HLA-DQA1, P2RY10, NCF1

Column: 12964_2024_1765_MOESM9_ESM.xlsx-Table_S2A-Unnamed_14
Genes (14): STAT5B, AICDA, CCNA2, ENPP1, CLCN5, FCER1A, STAT5A, SORL1, FCRL4, SOX5, MYC, TLR9, CDKN3, RUNX2

Column: 12964_2024_1765_MOESM9_ESM.xlsx-Table_S2A-Unnamed_15
Genes (33): FSTL1, GLS2, DLL4, BST2, CYRIA, IGFBP5, FN1, F11R, ERBB3, FASLG, FUT5, BCL2, FUCA1, FCGR1A, AKT3, GRB2, CDH2, LST1, KANK2, DAXX, CDC5L, CSF2RA, LDB3, FGF18, FZR1, AXL, DGKH, GBP3, CXCL1, DPYD, CRTAM, CYTH1, CTSZ

Column: 12964_2024_1765_MOESM9_ESM.xlsx-Table_S2A-Unnamed_16
Genes (37): BCL11B, CTPS1, GPR137B, CTSD, NAA16, HOXA1, MYL6B, FST, TOGARAM2, GMPR, GATA2, HDC, EIF3M, CLIC2, CDHR1, CSTA, MLST8, HDGFL2, ENTPD5, CSNK2A2, CREB3L4, HS2ST1, CSTB, SMCO4, CYP27B1, C5orf15, METTL21A, HS3ST1, HEY1, CSF1, ABAT, ELMOD3, DCAF12, COX7A2L, KRT86, DYNLL1, CDH3

Column: 12964_2024_1765_MOESM9_ESM.xlsx-Table_S2A-Unnamed_17
Genes (16): RPL37A, DYRK2, GPRC5C, CYP27A1, IL21R, GRIN1, KIR2DS1, DDX55, KIR2DS2, NOTCH3, UPP1, AKR7A3, KIR2DS5, HLA-E, PSMC4, PORCN

Column: 12964_2024_1765_MOESM9_ESM.xlsx-Table_S2A-Unnamed_18
Genes (20): PTGES2, S100A8, PARVG, FCGR3A, FCGR2B, IL4R, GPSM3, CXCR4, IL18BP, PTGER2, CCR2, FERMT3, ITGAL, CD86, CD2, PSAP, FCGR2A, CD14, S100A9, ITGAM

Column: 12964_2024_1765_MOESM9_ESM.xlsx-Table_S2A-Unnamed_19
Genes (44): MICB, FUT4, THBD, IL32, VCAM1, CLEC1A, ISM2, CREB1, SLC7A7, KIRREL3, LAMP2, PDPN, CD109, TSLP, KIR3DL1, BTN2A2, HSPA4, KLRG1, SDCBP, YBX2, FOSL1, ITIH2, CD101, CNPY3, CRTC3, CCDC88A, UBASH3A, HSPB6, NFATC2IP, LILRB5, KIR3DL2, NCR1, ADGRE1, KIR2DS4, KIR2DL3, ICAM2, CSF2, CNPY4, KIR2DL1, CRTC2, TREM2, KLRC1, KDM4C, SPP1

Column: 12964_2024_1765_MOESM9_ESM.xlsx-Table_S2A-Unnamed_20
Genes (35): ATP5MG, CLEC4C, SIGLEC5, UBD, SPCS3, ATP5F1B, CEACAM8, CD207, RHOA, CD302, TNFSF14, CCNA1, BCL2L1, C1QB, SRA1, TREM1, ABCD1, SNURF, XPO6, ATP6V1A, TNFRSF6B, CAPG, C1QC, RAB1A, SLC25A37, TNFAIP2, SLAMF9, ACTR3, CCL3L3, TREML1, TREML4, HLA-DQA2, NOS2, SLA, VNN2

Column: 12964_2024_1765_MOESM9_ESM.xlsx-Table_S2A-Unnamed_21
Genes (32): IDH3A, PHRF1, TMED2, GPX1, FCAR, DDX17, IGF1, ITGA2B, RETNLB, SEC14L1, IL3RA, RALB, MSRB1, RNF141, OFD1, ABTB1, ENG, KLHL21, OGT, MAGED1, SERTAD2, EMP3, SIRPA, PDIA4, CBX6, DAB2, PROK2, NUCB2, GABARAP, CD300LF, HIGD1A, KRT23

Column: 12964_2024_1765_MOESM9_ESM.xlsx-Table_S2A-Unnamed_22
Genes (23): RAB38, C1orf162, AHCYL1, ALOX15, ATIC, PLAU, CAPZA1, ACADM, TACSTD2, ATP5F1A, CSF3R, RRAGD, ALDH9A1, ALDH1A2, AMT, CLTB, INPP5F, LILRA5, AMPD2, ALDH3A2, SLC18A2, RDX, ARL1

Column: 12964_2024_1765_MOESM9_ESM.xlsx-Table_S2A-Unnamed_23
Genes (33): CD300LB, NPL, NME8, CCL1, HNMT, CNR1, C5AR2, EIF1, IGSF6, SLC15A3, CCL23, BASP1, WNT5B, CD4, FRMD4A, FZD2, GPR27, CNR2, CCL26, FRAT2, GASK1B, HRH1, FPR1, MS4A2, CCL14, CRYBB1, RNASE2, VNN1, EIF4A1, HK3, AIF1, FPR2, FES

Column: 12964_2024_1765_MOESM9_ESM.xlsx-Table_S2A-Unnamed_24
Genes (16): RRP12, IL5RA, PDE6C, DAPK2, GPR65, FOSB, DEPDC5, NR4A3, P2RY14, PKD2L2, ADGRE3, GPR183, GIPR, DACH1, IRAG2, ST3GAL6

Column: 12964_2024_1765_MOESM9_ESM.xlsx-Table_S2A-Unnamed_25
Genes (17): SIGLEC8, SLC6A4, ADAMTS3, EGR3, CPA3, ITGA9, FTL, PTGS2, FCN1, RNASE3, CMA1, PILRA, CTSG, CPM, ARHGAP15, S100A4, HSPA6

Column: 12964_2024_1765_MOESM9_ESM.xlsx-Table_S2A-Unnamed_26
Genes (20): CFP, CTBS, PNPLA6, TEX264, ACTG1, ASGR1, PQBP1, MBP, ANXA5, IKZF1, CD1D, CFL1, TMBIM6, MMP15, MARCKSL1, HIVEP2, DAZAP2, ASGR2, ATP6V1B2, UPK3A

Column: 12964_2024_1765_MOESM9_ESM.xlsx-Table_S2A-Unnamed_27
Genes (17): FFAR2, MMP25, HAL, S100A12, TNFRSF10C, INKA2, CDA, CXCR2, CHST15, APOBEC3A, CREB5, BTNL8, CXCR1, MGAM, MAK, CASP5, STEAP4

Column: 12964_2024_1765_MOESM9_ESM.xlsx-Table_S2C-Table_S2C_The_genesets_of_ICPs; 12964_2024_1765_MOESM9_ESM.xlsx-Table_S2D-Unnamed_6
Genes (47): TNFSF18, TNFRSF9, CD48, CD40, BTLA, KIR3DL1, HAVCR2, CD86, CD200, TNFSF4, TNFRSF4, NRP1, ICOS, CD70, HHLA2, CD274, TNFRSF25, BTNL2, LAG3, IDO1, TMIGD2, TNFRSF14, PDCD1LG2, CD244, CD200R1, LGALS9, CD160, VSIR, ICOSLG, TNFSF14, ADORA2A, CD276, CD80, CTLA4, TNFSF9, PDCD1, TIGIT, VTCN1, CD40LG, IDO2, CD27, TNFRSF18, TNFSF15, CD44, CD28, TNFRSF8, LAIR1

Column: 12964_2024_1765_MOESM9_ESM.xlsx-Table_S2D-Unnamed_1
Genes (5): NECTIN3, CD274, LGALS9, VSIR, PDCD1LG2

Column: 12964_2024_1765_MOESM9_ESM.xlsx-Table_S2D-Unnamed_2
Genes (11): TNFSF15, CD40, SLAMF1, TNFSF4, TNFSF14, CD58, ICOSLG, TNFSF9, CD70, TNFSF8, TNFSF18

Column: 12964_2024_1765_MOESM9_ESM.xlsx-Table_S2D-Unnamed_3
Genes (10): BLK, RALGPS2, BACH2, CD79A, BTLA, FCRL1, HVCN1, CD79B, FCRL3, BANK1

Column: 12964_2024_1765_MOESM9_ESM.xlsx-Table_S2D-Unnamed_4
Genes (252): ILF2, CCL3L1, TPO, IFNA14, ILKAP, IL17D, IL12B, CCL2, CCL25, IL2RA, CSF3, IL10RA, TNFRSF11B, TIPE1, TGFBRAP1, IL18BP, IL1A, CXCL9, IFNGR2, CXCR1, BMP10, BMP8B, CCR5, TNFRSF13B, IL38, IL2RG, CXCL6, IFNAR2, TGFBR1, CSF1R, IL22, IL5, TNFRSF14, TNFSF13, CSF2, CXCR3, TNFRSF8, TNFAIP8, CXCL10, IFNA4, IL4, IFNLR1, IFNA17, CCR2, IL17RD, CXCR5, IL1R1, TGFB2, IL1B, CCL7, CCRL2, IFNA10, ILF3, IL21, CXCL2, XCL2, IFNA16, CCL3, IL18RAP, BMP6, TGFB1I1, IFNA7, TNFRSF10C, IL20RB, IFNG, TNFSF9, IL27, TNFSF4, BMP8A, IL2RB, TNFSF8, BMPR1B, IL6, IFNL3, IL19, CCL17, CCR1, IL17REL, IL33, CXCR2, IL1R2, TNFRSF6B, IL36B, IL10, BMPER, IL18, TNFRSF10D, IFNGR1, IL1RN, IL18R1, CCL8, TNFSF12, IL36G, BMP4, TNFRSF10B, CCR9, BMP1, HACL2, NOCT, IFNB1, TGFBI, TNFRSF12A, CSF1, IL36RN, CXCR4, TNFRSF21, TGFBR3, IL1RAP, IL13RA1, BMP3, TNF, CCR7, TNFSF10, IL12RB1, BMP2, IL23R, TIPE2, BMPR2, CCL24, IL17RA, IL10RB, CXCL12, CCL11, IL20RA, IL23A, CCR4, IL17RC, IL17B, CSF2RB, IL22RA2, IL17C, IL7, CCL1, IL17F, IL4R, IFNL2, IL20, IFNAR1, CCL5, IFNA1, CXCR6, CCR8, CCR6, CCL3L3, CCL20, TNFAIP6, CXCL3, CCL16, CCL4, IL27RA, TGFB3, TNFRSF11A, TNFRSF13C, XCL1, IFNW1, BMP7, TNFRSF1A, CSF2RA, IL33R, IFNA13, CCR10, ILDR2, TNFSF11, BMP5, IL13RA2, IFNA2, CXCL16, CXCL8, BMPR1A, TNFRSF25, IL22RA1, TNFAIP1, CCL13, IL36R, CXCL13, TNFSF18, CCL22, CXCL1, CCL14, IL6R, CCL26, IL7R, IFNA21, TNFRSF10A, IL34, TGFB1, IL26, CSF3R, IL3, IL16, IL24, ILK, IL25, CCL27, CCL18, TIPE3, ILDR1, IFNA8, CCR3, IFNK, EPOR, BMP2K, IL36A, IL3RA, IL1RAPL2, IL37, CXCL5, IL11, IL9R, IL17RE, IL11RA, CCL28, IL13, CXCL14, IL4I1, TNFAIP3, IL2, CX3CL1, IFNE, CCL15, TNFRSF19, EPO, TGFA, TGFBR2, IL6ST, IL32, TNFRSF1B, IL12A, CCL4L1, TNFSF14, TNFRSF9, CXCL17, IL15RA, IFNA5, TNFRSF18, CX3CR1, IL12RB2, TNFSF13B, BMP15, IL31RA, TNFRSF4, CCL21, CXCL11, IL17RB, TNFSF12-TNFSF13, IL21R, IFNL1, TNFRSF17, CCL23, IL15, IL1RAPL1, IL5RA

Column: 12964_2024_1765_MOESM9_ESM.xlsx-Table_S2D-Unnamed_9
Genes (20): HLA-A, HLA-DOB, HLA-B, HLA-DPB1, HFE, HLA-DQB2, HLA-DRA, HLA-DQB1, HLA-DQA2, HLA-E, HLA-DMB, HLA-DPA1, HLA-DMA, HLA-DOA, HLA-DQA1, HLA-F, HLA-DRB1, HLA-C, HLA-G, HLA-DRB5

Column: 12964_2024_1765_MOESM9_ESM.xlsx-Table_S2D-Unnamed_11
Genes (15): CD19, STAT1, IRF1, CXCL10, CCL5, IFNG, IL12B, CD8B, IL12A, CXCL9, CXCL13, PRF1, GNLY, TBX21, GZMB

Column: 12964_2024_1765_MOESM9_ESM.xlsx-Table_S2D-Unnamed_12
Genes (9): CLEC5A, GPNMB, CD68, TM4SF19, FUCA1, CYBB, LGMN, MMP9, HS3ST2

Column: 12964_2024_1765_MOESM9_ESM.xlsx-Table_S2D-Unnamed_15
Genes (9): PADI4, TRANK1, MNDA, NLRP12, MEGF9, EVI2B, SELL, KDM6B, HSD17B11

Column: 12964_2024_1765_MOESM9_ESM.xlsx-Table_S2D-Unnamed_17
Genes (40): RETNLB, SCARB1, CD276, PLA2G2D, MMP7, HMOX1, LGMN, IL33, PLAUR, PTGES, PPARG, ISG15, OAS1, IFITM3, CD14, REL, OAS3, BST2, CXCL9, ANXA1, AIM2, IFIT2, ICAM1, PLA2G2A, ITGA2, TIRAP, IL1RN, TNFRSF12A, OAS2, MX1, NOX1, PLAT, CD44, MX2, TLR2, CXCL10, IFIT3, CCND1, IFIT1, BLNK

Column: 12964_2024_1765_MOESM9_ESM.xlsx-Table_S2D-Unnamed_18
Genes (10): CXCR3, CLEC4C, IL3RA, GZMB, LILRA4, IRF7, IRF8, PLD4, PTCRA, PHEX

Column: 12964_2024_1765_MOESM9_ESM.xlsx-Table_S2D-Unnamed_19
Genes (10): CD274, VSIR, CD244, CD160, TIGIT, HAVCR2, LAG3, BTLA, LAIR1, CTLA4

Column: 12964_2024_1765_MOESM9_ESM.xlsx-Table_S2D-Unnamed_20
Genes (13): TNFSF14, CD226, TNFRSF8, CD27, CD28, SLAMF1, CD2, CD40LG, ICOS, TNFRSF4, TNFRSF25, TNFRSF18, TNFRSF9

Column: 12964_2024_1765_MOESM9_ESM.xlsx-Table_S2D-Unnamed_23
Genes (8): STAT4, CSF2, IFNG, LTA, IL12RB2, TBX21, CD38, CTLA4

Column: 12964_2024_1765_MOESM9_ESM.xlsx-Table_S2D-Unnamed_24
Genes (6): IL26, SMAD2, PMCH, GATA3, LAIR2, CXCR6

Column: 12964_2024_1765_MOESM9_ESM.xlsx-Table_S2D-Unnamed_25
Genes (119): MFNG, MS4A1, SLAMF1, IL16, FYB1, GIMAP6, IL10RA, F5, SIT1, MS4A6A, NLRC3, THEMIS2, GIMAP5, MAL, ACAP1, SLAMF6, NCKAP1L, PAX5, IL2RG, ICOS, STK10, CSF2RB, PLEK, CFHR1, TIGIT, TARP, NCF4, CD8A, TCL1A, TLR1, DOK2, CD52, IFFO1, LPXN, CD40, LAT, HCST, GIMAP4, ITGA4, CCL5, LAX1, SELL, EVI2B, CD27, CLEC2D, CD48, PTPRCAP, ARHGAP30, TNFRSF4, SASH3, GZMK, GPSM3, PLAC8, FCRL3, ARHGAP9, P2RY8, ARHGAP15, CD3E, SELPLG, CCR7, PRKCB, GIMAP7, LY9, GLYR1, GPR18, CD3G, RIPOR2, KLHL6, SPNS1, DOCK11, CD38, CD86, KLRK1, LCK, LILRB1, SIRPG, PARVG, MZB1, CD6, PRKCQ, KLRD1, STAT4, INPP5D, LCP2, CD247, TRAT1, SH2D1A, GPR171, CST7, PTPRC, CD28, MPEG1, CCR2, CFH, HCLS1, PVRIG, XCL2, IL7R, CD3D, FCRL5, TRAF3IP3, ARHGAP25, VAMP5, ITK, CD53, IL2RB, PIK3CD, TBX21, CD2, XCL1, CD79A, CORO1A, TBC1D10C, ITM2C, IRF4, CYBB, DOCK2, IKZF1, PAG1

Column: 12964_2024_1765_MOESM9_ESM.xlsx-Table_S2D-Unnamed_26
Genes (70): LAYN, GRSF1, SOCS2, ICOS, TMEM184C, IL21R, HS3ST3B1, HTATIP2, NAB1, VDR, IL12RB2, CCR8, LY75, CASP1, IL1R1, TRAF3, JAK1, NDFIP2, LAX1, BCL2L1, IL1R2, CHST2, CTSC, BATF, GCNT1, CD274, TFRC, FKBP1A, TNFRSF4, ERI1, SSH1, CSF2RB, ACSL4, ZBTB38, LAPTM4B, ANKRD10, CHRNA6, NFE2L3, ACP5, TIGIT, SLC35F2, ADAT2, IKZF2, KSR1, NFAT5, NETO2, SSTR3, CSF1, CD177, LTA, NPTN, HSDL2, RNF145, LIMA1, CTLA4, ENTPD1, MAGEH1, ZNF282, THADA, RRAGB, CADM1, ETV7, CHST7, ADPRH, TNFRSF18, PTPRJ, TMT1A, TMPRSS6, LEPROT, AHCYL1

Column: 12964_2024_1765_MOESM9_ESM.xlsx-Table_S2D-Unnamed_27
Genes (10): RSAD2, MX2, MX1, IFIT2, ISG20, DDX4, IFIT1, IRF7, IFIT3, TNFSF10
